Paper: PMC9022976
Source: Rummagene, which extracts columns of genes from supplementary tables. Genes are given as human symbols even where the study used another organism, and not in the table's order.

Column: BST-50-633.nxml--Kinase
Caption: RS3 exists. In total 82 kinases display at least one mutation (missense or silent) (**Table 2**)  Missense mutations in RS3 (COSMIC v.95)QTKABL1ALKDDR2EGFRFGFR2FLT1JAK2TYK2KDRKITPDGFRaLCKSYKAXLEphA3EphA7EphB3ErbB3ITKJAK3ROR2ROS1ZAP70TKLMAP3K7BRAFACVR2BMAP3K9RAF1HH498STEPAK1PAK4STK10SLKMAP2K1MAP2K6MAP3K14OXSR1PAK5TNIKAGCAKT2ROCK1AKT1CDC42BPBDMPK1GPRK5MASTLPRKChSGK1CAMKCHEK1DRAK2PIM1RPS6KA3CAMK1dCAMK4MARK2MNK1MNK2SgK085PHKg2AMPKa2RPS6KA2SNRKSTK17BCDKGSK3BJNK3Erk5CDK4CDK6CK2a1DYRK1AHIPK2JNK1AtypicalATMATRADCK3OtherTTKHaspinNEK7TBK1TLK2ULK1WEE2
Genes (68): OXSR1, TNIK, ROCK1, RPS6KA3, CAMK4, HIPK2, ALK, BRAF, PIM1, MAP3K7, ITK, KDR, TYK2, ABL1, GRK5, FGFR2, SGK1, JAK2, CDK4, WEE2, MAPK10, AKT1, ROR2, NEK7, MAP3K14, MYLK4, MAP2K6, KIT, STK10, DDR2, TLK2, SYK, MASTL, ROS1, EGFR, ATM, CHEK1, MAP2K1, STK17B, PAK5, DYRK1A, SNRK, RPS6KA2, CDK6, JAK3, MKNK2, PRKAA2, PAK1, COQ8A, TBK1, ATR, PAK4, ULK1, GSK3B, MKNK1, TTK, SLK, MAPK8, CDC42BPB, ZAP70, ACVR2B, AXL, LCK, MAP3K9, MARK2, FLT1, AKT2, RAF1
